Paper: PMC8866157
Gene lists read by software from the paper's tables and supplementary files (Rummagene). Names were converted to human gene symbols, whatever the organism studied; row order is not kept.

Column: mmc2.xlsx-Venn_Diagram_Common_Genes-feature
Caption: Table S2. RNA-Seq data associated with Figure 6, see Supplemental Data
Genes (815): HP, C1orf198, POPDC1, CDH20, MYC, CERCAM, WNT5B, CYP4F2, PRRG1, LIMK2, RAB25, CD69, CLDN5, CYP4F3, RHEX, KIAA1549, PROK2, SLC25A23, JAKMIP2, NR4A2, NAP1L1, PDGFRB, ASAP2, PPP4R4, PFKP, CEND1, PARD3, PTPN12, P2RY12, TP53I3, ABCC4, ARLN, NR2F2, KIR3DL1, EEF2KMT, IFI6, KCNH2, COCH, H4C8, CYP3A5, CLCNKB, OSR2, IFI27, CCR2, SLC2A8, PLK3, PLK2, ACER2, DOLK, LEPROT, H2AC20, ODAD4, CMKLR1, ALS2CL, CRPPA, RGS9, SHISAL1, KCNC4, IGF2BP2, ATRNL1, PF4, HCAR2, REEP6, DDX3Y, PDGFB, MMP1, FREY1, RRN3, ENDOD1, CEACAM8, KCNJ2, FAM89A, ORM2, HERC5, MAP1A, HSPH1, ZFP36, C7, C1orf74, NFKBIA, LARP1B, GCNT3, SORD, MYADML2, C17orf107, TBC1D31, GLI4, CXCR4, FSCN3, SHC2, NKAIN1, STAC3, TBX21, PTGS1, KCNQ1, RTN1, SPIRE1, ARHGAP21, HPGD, FCN1, APOB, LAMB2, SAP30, BBS9, CLEC9A, SLC22A15, YBX3, CD244, LIMS2, SH2D1B, CORO1C, KCNN3, RBM48, ANO6, AFAP1L2, PDE5A, GCNT7, MUC16, SAV1, ZNF117, SKAP2, IRAG1, THBS1, ABCC2, ATG4C, XRCC2, PTGIR, ECM1, RIN2, TYW5, MCUR1, PRF1, TREML1, EHD2, SLFN11, CEP126, PTPRC, CCND3, STMP1, SHB, GZF1, TSPYL4, MOAP1, DDN, NT5C3A, ERBB4, HAUS3, SLC24A3, MIF, ZNF551, KCNA7, NFKBID, TNNC2, ROBO2, MYLK, AMOTL2, EHD3, NAPSA, MRC2, TBC1D30, FSD1, RHBDL3, AK1, RDH12, H2AC6, MPV17L2, ISG15, CSPG5, KALRN, CCIN, TPM4, USP31, ARG2, PARVB, MYBPC3, PPP2R2B, RAD51C, EXOC3L4, CLEC11A, TRIB3, CD82, TGFB1I1, CCDC28B, CDC42BPA, PRKG1, BPI, TBX20, CREB5, OXLD1, RGL3, LCN2, TIMP3, IGSF10, TESPA1, TP53INP2, DGKI, COL16A1, PIM3, IL13RA1, CSF3R, TUSC3, MYLIP, GIMAP5, PPBP, SIK1, MIPEP, RGS18, NRGN, OLFML3, CD163, SNRPA1, PDLIM1, CCDC149, MYL9, CLCN3, VGLL3, LRFN3, EIF2AK2, SOX4, IL12RB2, TNFRSF10C, RCHY1, ADGRE1, SYTL2, TPM2, IFRD1, PHF23, ITSN1, SELP, CCDC63, SLC28A3, PTK7, CPNE5, PLAU, FCAR, IGLL1, METTL24, F5, COL7A1, ADAMTS7, CNIH2, PLCE1, VCAN, MYH11, YWHAE, HTR2A, LHFPL2, HEATR9, C1orf21, USP36, KCNJ15, DPH3, ACOT6, PRDX6, MATK, BCO2, MRPL49, PLEKHO1, CAVIN2, ANKEF1, GGT5, NAIP, ZNF532, GDF7, BCAM, RGS10, MYL12A, GADD45B, CD163L1, HGD, PIP4P2, PKHD1, TP53I11, LTF, ITLN2, SPRTN, TOM1L1, RBPMS, KCTD20, CCN2, TM6SF1, SLCO2A1, MMP8, LRRIQ3, CA13, SCUBE2, YRDC, ADNP2, HPR, TSPAN5, EFCAB13, ZNF528, TBC1D19, PER1, FBXO33, SLC38A11, OAF, CCND1, ARHGAP10, CAPN14, CRISPLD2, PROS1, ZXDA, MYO15B, BMX, CDC42BPB, FKBP5, HPN, SMAD9, SEL1L3, IER2, TRIP13, DDIT3, CLEC4E, JCHAIN, MGST1, ARHGAP18, PGLYRP1, NR4A3, CA4, CENPI, PDE2A, B3GALT1, CISH, CEBPE, IL2RB, FGF23, NPTN, RGS1, GNAZ, MLLT11, LGALS3, COPRS, PEAR1, AP3B2, CLNK, CIMAP2, GP6, CSRP2, HACD4, CTNNA1, STON2, TCEAL9, CTTN, RHOQ, H2BC11, ITGA2B, HTATIP2, MTHFD2L, ALOX5, MYO7A, NPL, HIC1, TUBGCP4, FOS, CCL4, CDKN2D, DOCK6, NHLRC1, NUFIP1, TDRD1, CEACAM6, LHX3, FADS2, NPTX2, FZD3, SH2D4B, MIPOL1, GPR137C, DEFA5, IER5, RBPMS2, FN1, OPHN1, PLXNA4, HES1, ESAM, CD14, GREB1, LIMS1, MUL1, RAMP1, CCNL1, NLK, KLF5, GZMB, GTF2H3, PTP4A1, H2AC17, MFAP3L, ID3, TBXAS1, TNFAIP3, CRISP3, SRGAP1, DENND2C, TCN1, DCLRE1B, CCDC9B, MCTP1, ZC3H12C, SH3BGR, EPX, CSRNP1, YY2, STEAP4, SLC7A4, DTD1, CLEC4A, FOLR3, KCNH4, P2RY1, TMEM255A, SECTM1, NR4A1, ATP1B1, CCNK, P2RY2, NUBPL, RARG, GPR153, AQP3, ABRAXAS1, COL21A1, PLEKHH2, SERPINE1, SV2B, ABCA13, TMEM91, PTGES, JUND, PTPN18, PCDH1, TEC, DHCR7, VWF, CACHD1, EPHB2, CELSR1, ZXDB, ANGPT1, ATOX1, C11orf96, HYDIN, PLEK, ARL5B, SKA3, TAGLN2, ITGB5, CLIC4, ELOVL7, MYEOV, HIC2, GPSM1, TSC22D1, LMX1A, KIF23, ADAMTS5, DUSP2, GRIN2A, NTRK3, H2BC21, TFEC, SNAI1, CD40LG, ROR1, CHI3L1, CST3, RSU1, FMN1, LHFPL1, MEA1, JUN, TRPM6, GCA, TLR6, PADI4, MFSD2B, SVOPL, CDKN2B, STAB1, MME, CATSPERE, COL11A1, HSD11B1L, BARD1, GP1BA, CC2D2B, PIK3CB, LPAR1, CLEC1B, ADRA2A, CLEC4G, TBC1D8, GAL, FHL2, PTK2, SAXO6, PAQR5, CLCNKA, ZFTA, AQP9, JUNB, CEACAM1, CAVIN1, ATP9A, FSIP2, ADAMTSL4, FAM114A1, IRS2, DTNA, MGAM, ANAPC5, NEMP1, MAGEA6, CADM2, DNA2, ATP6V0A1, PLSCR2, NKX3-1, CRISP2, KLRC2, PRMT9, GAS2L1, RFC3, ADCY6, NLRP12, NCR1, NHLRC2, GZMH, EXOC6, TMEM17, MYO18B, DUSP3, CCDC68, YWHAG, FPR1, PCDHB10, CCDC7, MLST8, LTB4R2, FCGR2B, BMP2, MSR1, FAM124B, APLF, SAT1, SNAP23, GP9, ANKRD22, PCYT1B, MINPP1, RAB27B, MGLL, JCAD, MYZAP, SPTSSA, MINDY1, C1orf35, CRACD, ADGRE3, OLFM4, LRP6, COLEC12, OST4, DCLRE1A, HCST, F13A1, TMEM144, TSACC, ANKRD28, POM121C, ZNF394, ZNF165, TSPAN33, RHAG, SGIP1, SOCS3, FANCL, PTGS2, CTSE, CD274, SLC6A13, ENTHD1, ACADM, DTWD1, GREB1L, ANKRD30BL, NFIB, SMAD7, SIAE, MAB21L1, TMEM158, S1PR5, CHL1, FOSB, NIBAN2, C9orf40, ERLN, ABLIM3, INHBA, REEP1, LYRM4, PHTF1, KLF1, CNR1, RBX1, LYPLAL1, SMOX, MED12L, PLA2G4A, GNAL, EPSTI1, AP1S2, CCDC170, SHROOM4, PRC1, TTC22, NTRK2, MTURN, GPM6A, MYRF, CFL2, IFNG, AIFM3, PLXNB3, MS4A3, SDCBP, ZFPM2, FPR3, DESI1, NDEL1, HOXB9, SPARC, CDH24, CALHM6, PF4V1, SERPINA5, CYP3A7-CYP3A51P, SNIP1, CD5, BRMS1L, SLC39A4, RPP38, DRC1, CAPZA2, VCL, KLRC3, CD109, BHMT2, AMN, LTBP1, DBR1, SIRPB2, CD34, MOB1B, BUB1, IGF2BP1, TPST1, SYT2, GJA1, ZNF548, MMP9, ST7L, IGF2BP3, IRF9, OSCAR, PIGR, ZNF208, PI3, OR2C1, FKBP1B, DNM3, GNLY, CXXC4, NIPAL3, RNF217, ARHGEF10, CD33, CD9, RGS3, F11R, GSN, PTPRK, PI16, PDE4B, ZC3H12A, FLNC, RAVER2, NUDT11, SUCNR1, PTGR1, DPY19L3, PHEX, CD83, SPC25, TNS3, DNAI7, KIF2A, NRG1, THNSL1, DLL1, ALOX12, ADRB1, LNX1, GNG12, ELK3, CNTLN, ACVR1, EGF, TJP1, CMTM5, ITGA11, MBOAT2, WASF3, HBQ1, PTPRD, GRTP1, MMRN1, SACK1D, GSDME, DBN1, GK, PCDH19, ARRDC2, POLE2, BET1, S1PR1, HGF, PCK1, LCA5, TRIP10, TMEM107, PCLO, LAMA5, PRICKLE1, DUSP10, DOK4, BRD2, HTRA4, HILPDA, SPHK1, DAPP1, ARHGAP6, EIF4E, ADAM22, NEXN, CDK5R1, SERTAD1, ENPP6, IL1R1, CCR1, H2AC16, TSHZ3, TCHH, FARP1, SLC2A9, MAOA, CLEC12B, ITPRIP, LDHC, TLR5, TSPAN4, GRM2, BMPR2, PGR, CAMP, CAPN5, ENKUR, NCMAP, HBG2, LOXHD1, AGPAT5, TDRP, TOB1, PTCHD1, CCDC18, TMEM185A, OR5B2, SEC14L5, POLR1F, CDKL4, PSD3, ERC2, STX1A, GEM, GAREM1, SRC, TMEM40, MMP19, FNDC10, PRKAB2, SCARF1, ORM1, PCSK6, HCAR3, RALB, EHF, JOSD2, CHIT1, ARMCX4, MUC13, MELK, CD300LB, SLC11A1, VNN1, ZBTB10, DYNLRB1, ZBTB43, JMY, TSPAN9, SAMD3, SCARF2, ASNS, SOX11
